Source: Rummagene, which extracts columns of genes from supplementary tables. Genes are given as human symbols even where the study used another organism, and not in the table's order.

Genes (9): VEGFA CNTF NTF3 NGF HGF PTN BDNF FGF2 GDNF
Column: v1.xml-Table_I-Unnamed_0

Paper: PMC3742710
